Paper: PMC8883549 (part 1 of 4)
Gene lists read by software from the paper's tables and supplementary files (Rummagene). Names were converted to human gene symbols, whatever the organism studied; row order is not kept.

Column: 2020_274258_MA_TABLES_SUPPL.xlsx-Table_S2-Table_S2_LymphoSeq_target_genes
Genes (43): ABCA12, ABCA3, ABCA7, ABI3BP, ABL1, ACE, ADAM22, ADAM29, ADGRB2, AKAP6, APC, APOB, ARID1A, ARID1B, ASH1L, ASXL1, ATAD3B, ATM, ATP13A2, ATP6AP1, ATP6V1B2, B2M, BCL10, BCL2, BCL6, BCL7A, BCLAF1, BCOR, BCR, BDP1, BIRC3, BIRC6, BRAF, BRWD3, BTG1, BTG2, BTK, CACNA2D1, CAD, CAMTA1, CARD16, CBFA2T3, TSPOAP1

Column: 2020_274258_MA_TABLES_SUPPL.xlsx-Table_S2-Unnamed_1
Genes (44): CCND1, CCND2, CCND3, CD36, CD58, CD70, CD74, CD79A, CD79B, CDC23, CDC25C, CDC27, CDC73, CDT1, CELF4, CEP72, CHD7, CIITA, CMYA5, CNTNAP2, CNTNAP5, COL11A1, COL7A1, COL9A3, CPAMD8, CREB3L2, CSMD1, CSMD2, CSMD3, CUBN, CUX2, CXCR4, CYP4F22, DAPK1, DCHS2, DDX11, DDX3X, DFFB, DIS3, DMD, DNHD1, DNM2, DOCK10, DOCK4

Column: 2020_274258_MA_TABLES_SUPPL.xlsx-Table_S2-Unnamed_2
Genes (42): DOCK5, DOCK6, DPP7, DSCAML1, DSEL, DST, DTNA, DTX1, DUSP2, DYNC2H1, EEF1A1, EGR1, ELP2, EP300, EP400, EPHA7, EPHB2, EPPK1, ETS1, EZH2, FADD, FAM186A, FAS, FAT1, FAT3, FAT4, FBXW12, FCGBP, FEZF1, FLNC, FMN2, FNDC1, FOXO1, FOXO3, FRAS1, FREM2, GABRG1, GAPVD1, GIMAP8, GNA13, NIBAN2, TENT5C

Column: 2020_274258_MA_TABLES_SUPPL.xlsx-Table_S2-Unnamed_3
Genes (46): ADGRV1, GNAI2, GNAS, GRID1, GRID2, GRIK5, GRM7, H1-2, H1-3, H1-4, H1-5, H2AC6, H2BC12, H2BC17, H2BC5, H3C4, HERC2, HPSE2, HSPG2, HUWE1, HYDIN, ID2, ID3, IGFN1, IGLL5, IKZF3, IL4R, INPP4B, IRF4, IRF8, ITCH, JMJD1C, KARS1, KCNU1, KIF27, KIFC3, KIT, KLHL6, KMT2A, KMT2C, KMT2D, KRAS, LRP1, LRP1B, LRP2, LRRIQ1

Column: 2020_274258_MA_TABLES_SUPPL.xlsx-Table_S2-Unnamed_4
Genes (47): LRRK2, LRRN3, LTBP4, LYN, LYST, MACF1, MAGEC1, MAGI1, MALT1, MAP4K1, MAPK8, MDN1, MED12, MEF2B, MKI67, MPDZ, MSH4, MST1, MTERF1, MTOR, MTR, MYC, MYD88, NALCN, NARF, NAV3, NBEA, NBEAL2, NBPF11, NCOR1, NCOR2, NEB, NFATC1, NFKB1, NFKBIE, NOD1, NOTCH1, NOTCH2, NRAS, NRXN1, NRXN3, NUP153, OBSCN, ODF2, PABPC3, PARP4, PAX5

Column: 2020_274258_MA_TABLES_SUPPL.xlsx-Table_S2-Unnamed_5
Genes (43): PCBP1, PCDH10, PCLO, PCNX2, PIEZO1, PIK3C2A, PIK3C2B, PIK3C2G, PIK3CD, PIM1, PKD1, PKHD1, PKHD1L1, PLCB1, PLCE1, PLCG2, PLIN4, POLRMT, POT1, POU2AF1, PPIG, PPM1A, PRDM1, PRDM15, PRF1, PRKDC, PRSS1, PRSS3, PTEN, PTPN23, PTPRB, PTPRD, PTPRK, PXDN, RAPGEF1, RASAL2, RB1, RCL1, RELN, RFTN1, RHOA, RIMS2, ROBO1

Column: 2020_274258_MA_TABLES_SUPPL.xlsx-Table_S2-Unnamed_6
Genes (48): CDC50A, ROBO2, ROS1, RYR1, RYR2, RYR3, SALL4, SDHA, SETBP1, SF3B1, SGK1, SH2D3A, SHROOM3, SLC25A13, SLIT2, SMARCA4, SMARCA5, SMG7, SOCS1, SOX4, SP140, SPEN, SPTB, SPTBN5, STAB1, STARD9, STAT6, SUZ12, SYK, SYT15, TAF1, TAS1R2, TBC1D3, TBL1XR1, TCF3, TCF4, TENM2, TET2, TMEM51, TNFAIP3, TNFRSF10A, TNFRSF10C, TNFRSF10D, TNFRSF14, TOP2A, TP53, TP53BP1, TP73

Column: 2020_274258_MA_TABLES_SUPPL.xlsx-Table_S2-Unnamed_7
Genes (26): NSD2, TPTE, TRAF3, TRAPPC10, TRPM6, TRRAP, TSC22D1, TTC27, TYRP1, UBAP2, UBE4B, UBR5, UPF1, UROC1, USH2A, USP6, VMP1, WDFY3, XBP1, XIRP2, YY1, YY1AP1, ZFHX3, ZMYM3, ZNF536, ZNF91

Column: 2020_274258_MA_TABLES_SUPPL.xlsx-Table_S3-Unnamed_18
Genes (359): ABCA12, ABCA3, ABCA7, ABI3BP, ABL1, ACE, ADAM2, ADAM22, ADAM29, ADAMTS18, AKAP6, ALS2CL, APC, APOB, ARHGAP28, ARID1A, ARID1B, ASH1L, ASXL1, ATAD3B, ATM, ATP13A2, ATP6AP1, ATP6V1B2, ATRX, B2M, BCL10, BCL2, BCL6, BCL7A, BCLAF1, BCOR, BDP1, BIRC2, BIRC3, BIRC6, BRAF, BRWD3, BTG1, BTG2, BTK, CACNA2D1, CAD, CAMTA1, CARD11, CARD16, CBFA2T3, CCND1, CCND2, CCND3, CD36, CD58, CD70, CD74, CD79A, CD79B, CDC23, CDC25C, CDC27, CDC50A, CDC73, CDH23, CDT1, CELF4, CEP72, CHD2, CHD7, CIITA, CMYA5, CNTNAP2, CNTNAP5, COL11A1, COL25A1, COL7A1, COL9A3, CPAMD8, CREB3L2, CREBBP, CSMD1, CSMD2, CSMD3, CUBN, CUX2, CXCR4, CYP4F22, DAPK1, DCHS2, DDX11, DDX3X, DFFB, DIS3, DLC1, DMD, DNHD1, DNM2, DOCK10, DOCK4, DOCK5, DOCK6, DPP6, DSCAML1, DSEL, DST, DTNA, DTX1, DUSP2, DYNC2H1, EEF1A1, EGFR, EGR1, EGR2, ELP2, EP300, EP400, EPHA7, EPHB1, EPHB2, EPPK1, ETS1, EZH2, FADD, FAM117A, FAS, FAT1, FAT3, FAT4, FBN1, FBXW12, FCGBP, FEZF1, FGFR2, FLNC, FMN2, FNDC1, FOXO1, FOXO3, FREM2, GABRG1, GAPVD1, GIMAP8, GNA13, GNAI2, GNAS, GRID1, GRID2, GRIK5, GRM7, H1-2, H1-3, H1-4, H1-5, H2AC6, H2BC12, H2BC17, H2BC5, H3C4, HERC2, HMCN1, HPSE2, HSPG2, HUWE1, HYDIN, ID3, IGLL5, IKZF3, IL4R, ING1, INPP4B, IRF4, IRF8, ITCH, JMJD1C, KARS1, KCNU1, KIF27, KIFC3, KIT, KLHL6, KMT2A, KMT2C, KMT2D, KRAS, LRP1, LRP1B, LRP2, LRRIQ1, LRRK2, LTBP4, LYN, LYST, MACF1, MAGEC1, MAGI1, MALT1, MAP4K1, MAPK8, MDN1, MED12, MEF2B, MKI67, MPDZ, MSH4, MST1, MTERF1, MTOR, MTR, MYC, MYD88, NALCN, NARF, NAV3, NBEA, NBEAL2, NCOR1, NCOR2, NEB, NFATC1, NFKB1, NFKBIE, NIBAN2, NOD1, NOTCH1, NOTCH2, NRAS, NRXN1, NRXN3, NSD2, NUP153, NXF1, ODF2, OR2M4, PARP4, PAX5, PCBP1, PCDH10, PCLO, PCNX2, PHC2, PIEZO1, PIK3C2A, PIK3C2B, PIK3C2G, PIK3CD, PIM1, PKD1, PKHD1, PKHD1L1, PLCB1, PLCE1, PLCG1, PLCG2, PLIN4, PNPLA7, POLRMT, POT1, POU2AF1, PPIG, PPM1A, PRC1, PRDM1, PRDM15, PRF1, PRKDC, PRKG1, PROM1, PTEN, PTPN23, PTPRB, PTPRD, PTPRK, PXDN, RAPGEF1, RASAL2, RB1, RCL1, RELN, RFTN1, RHOA, RIMS2, ROBO1, ROBO2, ROS1, RYR1, RYR2, RYR3, SALL4, SDHA, SETBP1, SETD1A, SF3B1, SGK1, SH2D3A, SHROOM3, SLC25A13, SLIT2, SMARCA4, SMARCA5, SMG7, SOCS1, SOX4, SP140, SPEN, SPHKAP, SPTB, SPTBN5, STAB1, STARD9, STAT6, SUZ12, SYK, SYT15, TAF1, TAS1R2, TBC1D3, TBC1D3F, TBL1XR1, TCF3, TCF4, TENM2, TENT5C, TET2, TMEM51, TNFAIP3, TNFRSF10A, TNFRSF10C, TNFRSF10D, TNFRSF14, TOP2A, TP53, TP53BP1, TP73, TPTE, TRAF3, TRAPPC10, TRPM6, TRRAP, TSC22D1, TSPOAP1, TTC27, TYRP1, U2AF2, UBAP2, UBE4B, UBR5, UPF1, UROC1, USH2A, VMP1, WDFY3, WDR24, XBP1, XIRP2, XPO1, YY1, YY1AP1, ZFHX3, ZMYM3, ZNF536, ZNF91

Column: 2020_274258_MA_TABLES_SUPPL.xlsx-Table_S4-Table_S4_MutSig2CV_Results
Genes (94): ARID1A, ASH1L, ASXL1, ATM, ATP6AP1, ATP6V1B2, B2M, BCL10, BCL2, BCL6, BCL7A, BCOR, BIRC3, BIRC6, BTG1, BTG2, BTK, CARD11, CARD16, CCND1, CCND2, CCND3, CD58, CD70, CD74, CD79A, CD79B, CDC27, CIITA, CREBBP, DDX3X, DTX1, DUSP2, EEF1A1, ELP2, EP300, EZH2, FAS, FOXO1, GABRG1, GNA13, GNAI2, H1-2, H1-4, H1-5, H2BC12, H2BC4, ID3, IGLL5, IRF4, IRF8, KLHL6, KMT2A, KMT2C, KMT2D, LRRIQ1, MYC, MYD88, NCOR1, NCOR2, NEB, NFKBIE, NOTCH1, NOTCH2, NSD2, PIK3C2A, PIK3C2G, PIM1, POT1, POU2AF1, PRDM1, PRKDC, PTEN, RB1, RFTN1, RHOA, SF3B1, SGK1, SMARCA4, SOCS1, SP140, SPEN, STAT6, SYK, TBL1XR1, TCF3, TET2, TMEM51, TNFAIP3, TNFRSF14, TP53, UBR5, XBP1, XPO1

Column: 2020_274258_MA_TABLES_SUPPL.xlsx-Table_S4-Unnamed_1; 2020_274258_MA_TABLES_SUPPL.xlsx-Table_S14-Table_S14_Fisher_tests_of_mutual_exclusivity_and_co-occurence; 2020_274258_MA_TABLES_SUPPL.xlsx-Table_S14-Unnamed_1
Genes (97): ARID1A, ASH1L, ASXL1, ATM, ATP6AP1, ATP6V1B2, B2M, BCL10, BCL2, BCL6, BCL7A, BCOR, BIRC3, BIRC6, BTG1, BTG2, BTK, CARD11, CARD16, CCND1, CCND2, CCND3, CD58, CD70, CD74, CD79A, CD79B, CDC27, CIITA, CREBBP, DDX3X, DTX1, DUSP2, EEF1A1, ELP2, EP300, EZH2, FAS, FOXO1, GABRG1, GNA13, GNAI2, H1-2, H1-4, H1-5, H2BC12, H2BC17, ID3, IGLL5, IRF4, IRF8, KLHL6, KMT2A, KMT2C, KMT2D, LRRIQ1, MEF2B, MYC, MYD88, NCOR1, NCOR2, NEB, NFKBIE, NOTCH1, NOTCH2, NSD2, PIK3C2A, PIK3C2G, PIM1, POT1, POU2AF1, PRDM1, PRKDC, PTEN, RB1, RFTN1, RHOA, SF3B1, SGK1, SMARCA4, SOCS1, SP140, SPEN, STAT6, SYK, TBC1D3F, TBL1XR1, TCF3, TET2, TMEM51, TNFAIP3, TNFRSF14, TP53, TPTE, UBR5, XBP1, XPO1

Column: 2020_274258_MA_TABLES_SUPPL.xlsx-Table_S5-Table_S5_AID_WR_C_Y_mutation_frequency
Genes (65): ARID1A, ASH1L, ATM, ATP6AP1, ATP6V1B2, B2M, BCL2, BCL6, BCL7A, BCOR, BIRC3, BIRC6, BTG1, BTG2, CARD11, CCND1, CCND3, CD58, CD79B, CDC27, CIITA, CREBBP, DDX3X, DTX1, DUSP2, EEF1A1, EP300, EZH2, FOXO1, GNA13, GNAI2, H1-2, H1-4, H1-5, ID3, IGLL5, IRF4, IRF8, KLHL6, KMT2A, KMT2D, MEF2B, MYC, MYD88, NFKBIE, NOTCH1, NOTCH2, NSD2, PIM1, PRDM1, RFTN1, SGK1, SMARCA4, SOCS1, SP140, SPEN, STAT6, TBL1XR1, TCF3, TET2, TMEM51, TNFAIP3, TNFRSF14, TP53, UBR5

Column: 2020_274258_MA_TABLES_SUPPL.xlsx-Table_S8-Unnamed_1
Genes (6): BMP8A, HEYL, HPCAL4, MACF1, NT5C1A, PABPC4

Column: 2020_274258_MA_TABLES_SUPPL.xlsx-Table_S8-Unnamed_2
Genes (340): ACKR1, ADAM15, ADAMTS4, ADAMTSL4, ADAR, AIM2, ANP32E, ANXA9, APCS, APH1A, APOA2, AQP10, ARHGAP30, ARHGEF11, ARHGEF2, ARNT, ASH1L, ATF6, ATP1A2, ATP1A4, ATP8B2, B4GALT3, BCAN, BGLAP, BNIPL, C1orf226, C1orf54, C1orf56, C2CD4D, CA14, CADM3, CASQ1, CCDC190, CCT3, CD1A, CD1B, CD1C, CD1D, CD1E, CD244, CD48, CD5L, CD84, CDC42SE1, CELF3, CERS2, CFAP126, CFAP141, CFAP45, CGN, CHRNB2, CHTOP, CIART, CKS1B, CLK2, COPA, CRABP2, CRCT1, CREB3L4, CRNN, CRP, CRTC2, CTSK, CTSS, DAP3, DCAF8, DCST1, DCST2, DDR2, DEDD, DENND4B, DPM3, DUSP12, DUSP23, ECM1, EFNA1, EFNA3, EFNA4, ENSA, ENTREP3, ETV3, ETV3L, F11R, FCER1A, FCER1G, FCGR2A, FCGR2B, FCGR2C, FCGR3A, FCGR3B, FCRL1, FCRL2, FCRL3, FCRL4, FCRL5, FCRL6, FCRLA, FCRLB, FDPS, FLAD1, FLG, FLG2, GABPB2, GATAD2B, GBA1, GLMP, GOLPH3L, GON4L, GPATCH4, HAPLN2, HAX1, HCN3, HDGF, HORMAD1, HRNR, HSD17B7, HSPA6, IFI16, IGSF8, IGSF9, IL6R, ILF2, INSRR, INTS3, IQGAP3, ISG20L2, ITLN1, ITLN2, IVL, JTB, KCNJ10, KCNJ9, KCNN3, KHDC4, KIRREL1, KLHDC9, KPLCE, KPRP, KRTCAP2, LAMTOR2, LCE1A, LCE1B, LCE1C, LCE1D, LCE1E, LCE1F, LCE2A, LCE2B, LCE2C, LCE2D, LCE3A, LCE3B, LCE3C, LCE3D, LCE3E, LCE4A, LCE5A, LCE6A, LELP1, LENEP, LINGO4, LMNA, LRRC71, LTAP1, LY9, LYSMD1, MCL1, MEF2D, METTL25B, MEX3A, MINDY1, MLLT11, MNDA, MPZ, MRPL24, MRPL9, MRPS21, MSTO1, MTX1, MUC1, NAXE, NCSTN, NDUFS2, NECTIN4, NES, NHLH1, NIT1, NOS1AP, NPR1, NR1I3, NTRK1, NUP210L, OAZ3, OLFML2B, OR10J1, OR10J5, OR10K1, OR10K2, OR10R2, OR10T2, OR10X1, OR10Z1, OR6K2, OR6K3, OR6K6, OR6N1, OR6N2, OR6P1, OR6Y1, PAQR6, PBXIP1, PCP4L1, PEA15, PEAR1, PEX19, PFDN2, PGLYRP3, PGLYRP4, PI4KB, PIGM, PIP5K1A, PKLR, PLEKHO1, PMF1, PMF1-BGLAP, PMVK, POGZ, POU5F1B, PPOX, PRCC, PRPF3, PRR9, PRUNE1, PSMB4, PSMD4, PYGO2, PYHIN1, RAB13, RAB25, RFX5, RGS4, RHBG, RIIAD1, RIT1, RORC, RPRD2, RPS27, RPTN, RUSC1, RXFP4, S100A1, S100A10, S100A11, S100A12, S100A13, S100A14, S100A16, S100A2, S100A3, S100A4, S100A5, S100A6, S100A7, S100A7A, S100A8, S100A9, SCAMP3, SCNM1, SDHC, SELENBP1, SEMA4A, SEMA6C, SETDB1, SH2D1B, SH2D2A, SHC1, SHE, SLAMF1, SLAMF6, SLAMF7, SLAMF8, SLAMF9, SLC25A44, SLC27A3, SLC39A1, SLC50A1, SMCP, SMG5, SNAPIN, SNX27, SPATA46, SPRR1A, SPRR1B, SPRR2A, SPRR2B, SPRR2D, SPRR2E, SPRR2F, SPRR2G, SPRR3, SPRR4, SPTA1, SSR2, SYT11, TAGLN2, TARS2, TCHH, TCHHL1, TDRD10, TDRKH, THBS3, THEM4, THEM5, TIPE2, TMEM79, TMOD4, TNFAIP8L2-SCNM1, TOMM40L, TPM3, TRIM46, TSACC, TSTD1, TTC24, TUFT1, UAP1, UBAP2L, UBE2Q1, UBQLN4, UFC1, UHMK1, USF1, USP21, VANGL2, VHLL, VPS45, VPS72, VSIG8, YY1AP1, ZBTB7B, ZNF687

Column: 2020_274258_MA_TABLES_SUPPL.xlsx-Table_S8-Unnamed_3
Genes (50): APOBEC4, ARPC5, ASPM, ATP6V1G3, B3GALT2, BRINP3, C1orf21, C1orf53, CDC73, CFH, CFHR1, CFHR2, CFHR3, CFHR4, CFHR5, COLGALT2, CRB1, DENND1B, EDEM3, F13B, GLRX2, HMCN1, IVNS1ABP, KCNT2, LHX9, NCF2, NEK7, NIBAN1, NMNAT2, ODR4, PDC, PLA2G4A, PRG4, PTGS2, PTPRC, RGL1, RGS1, RGS13, RGS18, RGS2, RGS21, RNF2, RO60, SMG7, SWT1, TPR, TRMT1L, TSEN15, UCHL5, ZBTB41

Column: 2020_274258_MA_TABLES_SUPPL.xlsx-Table_S8-Unnamed_4
Genes (131): ABCB10, ACTA1, ACTN2, ADSS2, AGT, AHCTF1, AKT3, ARID4B, ARV1, B3GALNT2, C1orf198, CAPN9, CATSPERE, CCSAP, CEP170, CHML, CHRM3, CNST, COA6, COG2, COX20, DESI2, DISC1, DRC8, EDARADD, EGLN1, ERO1B, EXO1, EXOC8, FAM89A, FH, FMN2, FSAF1, GALNT2, GCSAML, GGPS1, GNG4, GNPAT, GPR137B, GREM2, HEATR1, HNRNPU, IRF2BP2, KCNK1, KIF26B, KMO, LGALS8, LYST, MAP10, MAP1LC3C, MTR, NID1, NLRP3, NTPCR, NUP133, OPN3, OR11L1, OR13G1, OR14A16, OR14C36, OR14I1, OR1C1, OR2AK2, OR2B11, OR2C3, OR2G2, OR2G3, OR2G6, OR2L13, OR2L2, OR2L3, OR2L8, OR2M2, OR2M3, OR2M4, OR2M5, OR2M7, OR2T1, OR2T10, OR2T11, OR2T12, OR2T2, OR2T27, OR2T29, OR2T3, OR2T33, OR2T34, OR2T35, OR2T4, OR2T5, OR2T6, OR2T8, OR2W3, OR6F1, PCNX2, PGBD2, PGBD5, PLD5, RAB4A, RBM34, RGS7, RYR2, SCCPDH, SDCCAG8, SH3BP5L, SIPA1L2, SLC35F3, SMYD3, SPMIP3, SPRTN, TAF5L, TARBP1, TBCE, TFB2M, TOMM20, TRIM58, TRIM67, TSNAX, TTC13, URB2, VN1R5, WDR64, ZBTB18, ZNF124, ZNF496, ZNF669, ZNF670, ZNF672, ZNF692, ZNF695, ZP4

Column: 2020_274258_MA_TABLES_SUPPL.xlsx-Table_S8-Unnamed_5
Genes (22): B3GNT2, BCL11A, CCT4, COMMD1, DEMA1, EHBP1, FAM161A, FANCL, MDH1, OTX1, PAPOLG, PEX13, PUS10, REL, SANBR, TMEM17, UGP2, USP34, VPS54, VRK2, WDPCP, XPO1

Column: 2020_274258_MA_TABLES_SUPPL.xlsx-Table_S8-Unnamed_7
Genes (117): ACKR3, AGAP1, AGXT, ALPG, ALPI, ALPP, ANKMY1, ANO7, AQP12A, AQP12B, ARL4C, ARMC9, ASB1, ASB18, ATG16L1, ATG4B, B3GNT7, BOK, C2orf72, CAB39, CAPN10, CHRND, CHRNG, COL6A3, COPS7B, COPS8, COPS9, D2HGDH, DGKD, DIS3L2, DNER, DRC11, DTYMK, DUSP28, ECEL1, EFHD1, EIF4E2, ESPNL, FARP2, FBXO36, GAL3ST2, GBX2, GIGYF2, GPC1, GPR35, GPR55, HDAC4, HDLBP, HES6, HJURP, HTR2B, IFT54, ILKAP, ING5, INPP5D, ITM2C, KCNJ13, KIF1A, KLHL30, LRRFIP1, MAB21L4, MLPH, MTERF4, NDUFA10, NEU2, NEU4, NGEF, NMUR1, NPPC, NUCLEOLIN, OR6B2, OR6B3, OTOS, PASK, PDCD1, PDE6D, PER2, PPP1R7, PRLH, PRR21, PRSS56, PSMD1, PTMA, RAB17, RAMP1, RBM44, RNPEPL1, SAG, SCLY, SH3BP4, SLC16A14, SNED1, SNORC, SP100, SP110, SP140, SP140L, SPATA3, SPP2, STK25, TEX44, THAP4, TIGD1, TRIP12, TRPM8, TWIST2, UBE2F, UGT1A1, UGT1A10, UGT1A3, UGT1A4, UGT1A5, UGT1A6, UGT1A7, UGT1A8, UGT1A9, USP40

Column: 2020_274258_MA_TABLES_SUPPL.xlsx-Table_S8-Unnamed_8
Genes (465): A4GNT, AADAC, AADACL2, ABCC5, ABCF3, ABTB1, ACAD11, ACAD9, ACAP2, ACP3, ACTL6A, ACTRT3, ADCY5, ADIPOQ, ADPRH, AGTR1, AHSG, ALDH1L1, ALG1L2, ALG3, AMOTL2, ANAPC13, ANKUB1, AP2M1, APOD, ARGFX, ARHGAP31, ARHGEF26, ARL14, ARMC8, ASTE1, ATP11B, ATP13A3, ATP13A4, ATP13A5, ATP1B3, ATP2C1, ATP6V1A, ATR, B3GALNT1, B3GNT5, B4GALT4, BCHE, BCL6, BDH1, BFSP2, BOC, C3orf22, C3orf70, C3orf80, CAMK2N2, CASR, CCDC14, CCDC191, CCDC39, CCDC50, CCDC80, CCNL1, CD200R1, CD200R1L, CD80, CD86, CDV3, CEP19, CEP63, CEP70, CFAP100, CFAP44, CFAP91, CFAP92, CHCHD6, CHRD, CHST13, CHST2, CLCN2, CLDN1, CLDN11, CLDN16, CLDN18, CLRN1, CLSTN2, CNBP, COL6A5, COL6A6, COMMD2, COPB2, COPG1, COX17, CP, CPA3, CPB1, CPN2, CPNE4, CRYGS, CSTA, DBR1, DCUN1D1, DGKG, DHX36, DIPK2A, DLG1, DNAJB11, DNAJB8, DNAJC13, DNAJC19, DRC9, DRD3, DTX3L, DVL3, DYNLT2B, DZIP1L, EAF2, ECE2, ECT2, EEFSEC, EFCAB12, EFCC1, EHHADH, EIF2A, EIF2B5, EIF4A2, EIF4G1, EIF5A2, EPHB1, EPHB3, ERICH6, ESYT3, ETV5, FAIM, FAM131A, FAM162A, FAM43A, FBXO40, FBXO45, FETUB, FGF12, FNDC3B, FOXL2, FOXL2NB, FSTL1, FXR1, FYTTD1, GAP43, GATA2, GFM1, GHSR, GK5, GMNC, GMPS, GNB4, GOLGB1, GOLIM4, GP5, GP9, GPR149, GPR156, GPR160, GPR171, GPR87, GRAMD1C, GRK7, GSK3B, GTF2E1, GTPBP8, GYG1, H1-10, H1-8, HACD2, HCLS1, HEG1, HES1, HGD, HLTF, HMCES, HPS3, HRG, HSPBAP1, HTR3C, HTR3D, HTR3E, IFT122, IFT80, IGF2BP2, IGSF10, IGSF11, IL12A, IL1RAP, IL20RB, ILDR1, IQCB1, IQCJ, IQCJ-SCHIP1, ISY1, ISY1-RAB43, ITGB5, KALRN, KBTBD12, KCNAB1, KCNMB2, KCNMB3, KLF15, KLHL24, KLHL6, KNG1, KPNA1, KPNA4, KY, LAMP3, LEKR1, LIPH, LMLN, LPP, LRCH3, LRRC15, LRRC31, LRRC34, LRRC58, LRRIQ4, LSAMP, LSG1, LXN, MAGEF1, MAP3K13, MAP6D1, MASP1, MB21D2, MBD4, MBNL1, MCCC1, MCF2L2, MCM2, MECOM, MED12L, MELTF, MFN1, MFSD1, MGLL, MISO1, MIX23, MLF1, MME, MRAS, MRPL3, MRPL47, MRPS22, MSL2, MUC13, MUC20, MUC4, MYLK, MYNN, NAA50, NAALADL2, NCBP2, NCEH1, NCK1, NDUFB4, NDUFB5, NEK11, NLGN1, NMD3, NME9, NMNAT3, NPHP3, NR1I2, NRROS, NUDT16, OPA1, OSBPL11, OSTN, OTOL1, P2RY1, P2RY12, P2RY13, P2RY14, P3H2, PAK2, PAQR9, PARL, PARP14, PARP15, PARP9, PCCB, PCOLCE2, PCYT1A, PDCD10, PDIA5, PEX5L, PFN2, PHC3, PIGX, PIGZ, PIK3CA, PIK3CB, PIK3R4, PLA1A, PLAAT1, PLCH1, PLD1, PLOD2, PLS1, PLSCR1, PLSCR2, PLSCR4, PLSCR5, PLXNA1, PLXND1, PODXL2, POGLUT1, POLQ, POLR2H, POPDC2, PPM1L, PPP1R2, PPP2R3A, PRKCI, PRR23A, PRR23B, PRR23C, PSMD2, PTX3, PXYLP1, PYDC2, QTRT2, RAB43, RAB6B, RAB7A, RABL3, RAP2B, RARRES1, RASA2, RBP1, RBP2, RFC4, RHO, RMP64, RNF13, RNF168, RNF7, ROPN1, ROPN1B, RPL22L1, RPL35A, RPL39L, RPN1, RSRC1, RTP1, RTP2, RTP4, RUBCN, RUVBL1, RYK, SAMD7, SCHIP1, SEC22A, SEC61A1, SEC62, SELENOT, SEMA5B, SENP2, SENP5, SERP1, SERPINI1, SERPINI2, SHOX2, SI, SIAH2, SIDT1, SKIL, SLC12A8, SLC15A2, SLC25A36, SLC2A2, SLC33A1, SLC35G2, SLC41A3, SLC49A4, SLC51A, SLC7A14, SLC9A9, SLCO2A1, SLITRK3, SMC4, SMCO1, SNX4, SOX14, SOX2, SPATA16, SPICE1, SPSB4, SPTSSB, SRPRB, SSR3, SST, ST6GAL1, STAG1, STXBP5L, SUCNR1, TBCCD1, TBL1XR1, TEX55, TF, TFDP2, TFRC, THPO, TIGIT, TIMMDC1, TIPARP, TM4SF1, TM4SF18, TM4SF19, TM4SF4, TMCC1, TMEM108, TMEM207, TMEM212, TMEM39A, TMEM41A, TMEM44, TNFSF10, TNIK, TNK2, TOPBP1, TP63, TPRA1, TPRG1, TRA2B, TRH, TRIM42, TRIM59, TRPC1, TSC22D2, TTC14, TXNRD3, U2SURP, UBA5, UBXN7, UMPS, UPK1B, UROC1, USF3, USP13, UTS2B, VEPH1, VPS8, VWA5B2, WDR49, WDR53, WDR5B, WWTR1, XRN1, XXYLT1, YEATS2, ZBBX, ZBTB20, ZBTB38, ZDHHC19, ZDHHC23, ZIC1, ZIC4, ZMAT3, ZNF148, ZNF639, ZNF80, ZXDC

Column: 2020_274258_MA_TABLES_SUPPL.xlsx-Table_S8-Unnamed_9
Genes (58): ADD1, ADRA2C, ASPNAT, ATP5ME, CPLX1, CTBP1, DGKQ, DOK7, FAM193A, FAM53A, FGFR3, FGFRL1, GAK, GRK4, HAUS3, HGFAC, HTT, IDUA, LETM1, LRPAP1, LYAR, MAEA, MSANTD1, MXD4, MYL5, NELFA, NICOL1, NOP14, NSD2, NSG1, OTOP1, PCGF3, PDE6B, PIGG, POLN, RGS12, RNF212, RNF4, SH3BP2, SLBP, SLC26A1, SLC49A3, SLC75A1, SPON2, STX18, TACC3, TMEM128, TMEM129, TMEM175, TNIP2, UVSSA, ZBTB49, ZFYVE28, ZNF141, ZNF595, ZNF718, ZNF721, ZNF732

Column: 2020_274258_MA_TABLES_SUPPL.xlsx-Table_S8-Unnamed_10
Genes (72): ADTRP, BLOC1S5, BMP6, BPHL, C6orf52, CAGE1, CD83, CDYL, DSP, DTNBP1, DUSP22, ECI2, EDN1, EEF1E1, ELOVL2, ERVFRD-1, EXOC2, F13A1, FAM217A, FAM50B, FARS2, FOXC1, FOXF2, FOXQ1, GCM2, GCNT2, GFOD1, GMDS, HIVEP1, HUS1B, IRF4, JARID2, LY86, LYRM4, MAK, MCUR1, MYLK4, NEDD9, NOL7, NQO2, NRN1, PAK1IP1, PHACTR1, PPP1R3G, PRP4K, PSMG4, PXDC1, RANBP9, RIOK1, RIPK1, RNF182, RPP40, RREB1, SERPINB1, SERPINB6, SERPINB9, SIRT5, SLC22A23, SLC35B3, SMIM13, SNRNP48, SSR1, SYCP2L, TBC1D7, TFAP2A, TMEM14B, TMEM14C, TMEM170B, TUBB2A, TUBB2B, TXNDC5, WRNIP1

Column: 2020_274258_MA_TABLES_SUPPL.xlsx-Table_S8-Unnamed_11
Genes (26): ADGRB3, B3GAT2, CD109, CDC50A, CGAS, COL12A1, COL19A1, COL9A1, COX7A2, DDX43, DPPA5, EEF1A1, FAM135A, FILIP1, KCNQ5, KHDC1, KHDC1L, KHDC3L, LMBRD1, MTO1, OGFRL1, OOEP, RIMS1, SDHAF4, SLC17A5, SMAP1

Column: 2020_274258_MA_TABLES_SUPPL.xlsx-Table_S8-Unnamed_12
Genes (35): ADAP1, AMZ1, BRAT1, CARD11, CHLSN, CHST12, COX19, CYP2W1, DNAAF5, EIF3B, ELFN1, FAM20C, FOXK1, GET4, GNA12, GPER1, GPR146, INTS1, IQCE, LFNG, MAD1L1, MAFK, MICALL2, MRM2, NUDT1, PDGFA, PRKAR1B, PSMG3, SDK1, SNX8, SUN1, TMEM184A, TTYH3, UNCX, ZFAND2A

Column: 2020_274258_MA_TABLES_SUPPL.xlsx-Table_S8-Unnamed_13
Genes (18): AKAP9, ANKIB1, CALCR, CDK14, CDK6, CYP51A1, FAM133B, FZD1, GATAD1, HEPACAM2, KRIT1, LRRD1, MTERF1, PEX1, RBM48, SAMD9, SAMD9L, VPS50

Column: 2020_274258_MA_TABLES_SUPPL.xlsx-Table_S8-Unnamed_14
Genes (19): CNPY1, DNAJB6, DPP6, DYNC2I1, EN2, ESYT2, HTR5A, INSIG1, LMBR1, MNX1, NCAPG2, NOM1, PAXIP1, PTPRN2, RBM33, RNF32, SHH, UBE3C, VIPR2

Column: 2020_274258_MA_TABLES_SUPPL.xlsx-Table_S8-Unnamed_15
Genes (11): ARHGEF10, CLN8, CSMD1, DLGAP2, ERICH1, FBXO25, KBTBD11, MYOM2, OR4F21, TDRP, ZNF596

Column: 2020_274258_MA_TABLES_SUPPL.xlsx-Table_S8-Unnamed_16
Genes (8): CSMD3, EBAG9, ENY2, KCNV1, NUDCD1, PKHD1L1, SYBU, TRHR

Column: 2020_274258_MA_TABLES_SUPPL.xlsx-Table_S8-Unnamed_17
Genes (29): ADCY8, ANXA13, ASAP1, ATAD2, C8orf76, CYRIB, FAM91A1, FBXO32, FER1L6, GSDMC, KLHL38, LRATD2, MTSS1, MYC, NDUFB9, NSMCE2, NTAQ1, POU5F1B, RNF139, SACK1A, SQLE, TATDN1, TBC1D31, TMEM65, TRIB1, TYW2, WASHC5, ZHX1, ZNF572

Column: 2020_274258_MA_TABLES_SUPPL.xlsx-Table_S8-Unnamed_18
Genes (95): ADCK5, ADGRB1, AGO2, ARC, ARHGAP39, BOP1, C8orf33, C8orf82, CATSPERQ, CCDC166, CHRAC1, COMMD5, CPSF1, CYC1, CYP11B1, CYP11B2, DENND3, DGAT1, EEF1D, EPPK1, EXOSC4, FBXL6, FOXH1, GFUS, GLI4, GML, GPAA1, GPIHBP1, GPR20, GPT, GRINA, GSDMD, HGH1, HSF1, JRK, KCNK9, KIFC2, LRRC14, LRRC24, LY6D, LY6E, LY6H, LY6K, LYNX1, LYPD2, MAF1, MAFA, MAPK15, MROH1, MROH6, NAPRT, NRBP2, OPLAH, PARP10, PLEC, PPP1R16A, PSCA, PTK2, PTP4A3, PUF60, PYCR3, RECQL4, RHPN1, RPL8, SACK1H, SCRIB, SCRT1, SCX, SHARPIN, SLC33A2, SLC39A4, SLC45A4, SLC52A2, SLURP1, SPATC1, THEM6, TIGD5, TONSL, TOP1MT, TRAPPC9, TSNARE1, VPS28, WDR97, ZC3H3, ZFP41, ZFTRAF1, ZNF16, ZNF250, ZNF251, ZNF34, ZNF517, ZNF623, ZNF696, ZNF7, ZNF707

Column: 2020_274258_MA_TABLES_SUPPL.xlsx-Table_S8-Unnamed_19
Genes (68): ANKRD18B, ARHGEF39, ARID3C, ATOSB, CA9, CCDC107, CCIN, CCL19, CCL21, CCL27, CD72, CIMIP2B, CLTA, CNTFR, CREB3, DCAF12, DCTN3, DNAI1, DNAJB5, ENHO, FAM219A, FAM221B, FANCG, FBXO10, GALT, GBA2, GLIPR2, GNE, GRHPR, HINT2, HRCT1, IL11RA, KIF24, MELK, MSMP, MYORG, NPR2, NUDT2, OR13J1, OR2S2, PAX5, PIGO, POLR1E, PRSS3, RECK, RGP1, RNF38, RPP25L, RUSC2, SIGMAR1, SIT1, SPAG8, SPATA31F1, SPATA31G1, SPMIP6, STOML2, TESK1, TLN1, TMEM8B, TOMM5, TPM2, UBAP1, UBAP2, UBE2R2, UNC13B, VCP, ZBTB5, ZCCHC7

Column: 2020_274258_MA_TABLES_SUPPL.xlsx-Table_S8-Unnamed_20
Genes (13): ARHGAP21, ARMC3, BMI1, C10orf67, COMMD3, COMMD3-BMI1, EBLN1, KIAA1217, MSRB2, OTUD1, PIP4K2A, PTF1A, SPAG6

Column: 2020_274258_MA_TABLES_SUPPL.xlsx-Table_S8-Unnamed_21
Genes (59): ABRAXAS2, ADAM12, ADAM8, ADGRA1, BCCIP, BNIP3, C10orf90, CALY, CFAP46, CHST15, CLRN3, CPXM2, CTBP2, CYP2E1, DHX32, DOCK1, DPYSL4, DUX4, EBF3, ECHS1, EDRF1, EEF1AKMT2, FAM53B, FANK1, FOXI2, FRG2B, FUOM, GLRX3, GPR26, INPP5A, INSYN2A, JAKMIP3, KNDC1, LHPP, LRRC27, MGMT, MKI67, MMP21, MTG1, NKX1-2, NKX6-2, NPS, OAT, PAOX, PPP2R2D, PRAP1, PTPRE, PWWP2B, SPRN, STK32C, SYCE1, TCERG1L, TEX36, TUBGCP2, UROS, UTF1, VENTX, ZNF511, ZRANB1

Column: 2020_274258_MA_TABLES_SUPPL.xlsx-Table_S8-Unnamed_22
Genes (89): AAMDC, ACER3, ALG8, ANAPC15, AQP11, ARAP1, ARHGEF17, ARRB1, ATG16L2, B3GNT6, C2CD3, CAPN5, CHRDL2, CLNS1A, CLPB, COA4, DEFB108B, DGAT2, DHCR7, DNAJB13, EMSY, FAM168A, FCHSD2, FOLR1, FOLR2, FOLR3, GAB2, GDPD4, GDPD5, IL18BP, INPPL1, INTS4, KCNE3, KCTD14, KCTD21, KLHL35, KRTAP5-10, KRTAP5-11, KRTAP5-7, KRTAP5-8, KRTAP5-9, LAMTOR1, LIPT2, LRRC32, LRTOMT, MAP6, MOGAT2, MRPL48, MYO7A, NADSYN1, NARS2, NDUFC2, NDUFC2-KCTD14, NEU3, NUMA1, OMP, OR2AT4, P2RY2, P2RY6, P4HA3, PAAF1, PAK1, PDE2A, PGM2L1, PHOX2A, PLEKHB1, POLD3, PPME1, RAB6A, RELT, RNF121, RNF169, RPS3, RSF1, SERPINH1, SHANK2, SLCO2B1, SPCS2, STARD10, TENM4, THAP12, THRSP, TSKU, UCP2, UCP3, USP35, UVRAG, WNT11, XRRA1

Column: 2020_274258_MA_TABLES_SUPPL.xlsx-Table_S8-Unnamed_23
Genes (44): ARCN1, ATP5MG, BACE1, BCL9L, CD3D, CD3E, CD3G, CENATAC, CEP164, CXCR5, DDX6, DSCAML1, FOXR1, FXYD2, FXYD6, FXYD6-FXYD2, HMBS, HYOU1, IFT46, IL10RA, JAML, KMT2A, MPZL2, MPZL3, PAFAH1B2, PCSK7, PHLDB1, RNF214, RPS25, SCN2B, SCN4B, SIDT2, SIK3, SLC37A4, TAGLN, TMEM25, TMPRSS13, TMPRSS4, TRAPPC4, TREH, TTC36, UBE4A, UPK2, VPS11
